Paper: PMC6549240
Source: Rummagene, which extracts columns of genes from supplementary tables. Genes are given as human symbols even where the study used another organism, and not in the table's order.

Column: fimmu-10-01200.nxml--Gene_name
Caption: expression of HPRT and evaluated using the ΔΔCt method. Primer sequences are depicted in **Table 2**  Primer sequences used for quantitative RT-PCR analysisNR3C1IL1BCD163CD206IL10ARG1HPRT
Genes (7): MRC1 CD163 IL10 ARG1 HPRT1 NR3C1 IL1B
